Paper: PMC10816542
Source: Rummagene, which extracts columns of genes from supplementary tables. Genes are given as human symbols even where the study used another organism, and not in the table's order.

Column: ijms-25-01004.nxml-Table_1-Gene
Genes (5): TNKS, ALG8, DDOST, MPDU1, ALG6

Column: ijms-25-01004.nxml-Table_4-Gene
Genes (6): TNKS, MPDU1, DDOST, DHDDS, ALG6, ALG8
